Gene lists read by software from the paper's tables and supplementary files (Rummagene). Names were converted to human gene symbols, whatever the organism studied; row order is not kept.

Genes (5): CHGA DEFB1 SCG2 SLC11A1 SLC11A2
Column: mmc4.xls-Haplotype_Gir-Gene; mmc3.xls-Gir_and_Murrah-Gene_Name
Caption: Haplotypes for Gir and Murrah breeds were given in **Supplementary Table 6**  Supplementary Table 6Haplotype frequencies in innate immunity genes in Gir cattle

Genes (6): CHGA CHGB DEFB1 SCG2 SLC11A1 SLC11A2
Column: mmc3.xls-Gir-Gene_Name; mmc3.xls-Murrah-Gene_Name; mmc5.xls-Haplotype_Murrah-Gene
Caption: shared variations (SNVs) in both breeds and SNPs reported in dbSNP were given in **Supplementary Table 5**  Supplementary Table 5SNP found in Gir and Murrah with position, dbSNP ID and their effect

Genes (6): CHGA CHGB GPR83 SCG2 SLC11A1 SLC11A2
Column: mmc3.xls-Reported_SNPs-Gene_Name
Caption: shared variations (SNVs) in both breeds and SNPs reported in dbSNP were given in **Supplementary Table 5**  Supplementary Table 5SNP found in Gir and Murrah with position, dbSNP ID and their effect

Paper: PMC4722485
